Paper: PMC12790991 (part 2 of 2)
Source: Rummagene, which extracts columns of genes from supplementary tables. Genes are given as human symbols even where the study used another organism, and not in the table's order.

Column: mmc4.xlsx-C_FC1_vs_IM-gene
Genes (2200): ATP5MC3, COMMD4, GGH, PIP4K2C, ATP5F1E, BPIFB1, IFT172, RBPMS, CHP2, UTRN, CHIC2, SERTAD1, EHF, FAM222B, CLDN4, PKM, NCOA7, TAF1D, ACAA2, TACC2, ANXA2, PKN2, REP15, RPLP2, HSP90B1, RPS14, SOCS3, PHGR1, KLC4, PGM2L1, HNRNPD, F5, RGS12, PCNA, CMBL, CCDC6, SELENOW, SMARCA4, BAIAP2L2, GIPC2, NPIPB15, HK2, XRCC4, TCEAL3, PLCG2, NADSYN1, ARFIP2, MYO6, TFDP2, MFSD12, CANX, PRSS22, ARPC5, ZBTB7A, AAK1, NEBL, SLC9A4, SMIM31, DEPTOR, HNRNPH1, ANXA3, NQO1, JAG1, GPBP1L1, LTBR, TRIM31, DPM3, NUDT8, TMEM98, MBIP, MPST, DOCK5, SKAP2, MICAL3, OTULINL, IFNGR1, CBFA2T2, CRACD, S100A13, TRABD2A, RBM47, ME2, TUBG1, RTN4, DSC2, CALM1, ELL2, RHOC, DHFR, RARRES1, LLGL2, NDUFS4, BKGD, MISP, CXADR, PLK2, ABCC5, SLC1A5, MARCHF3, ATP7B, POF1B, GKN2, ARHGAP21, ZNF704, RNMT, HDHD3, DYNC1H1, MT-ND1, CISD1, ZBTB10, NOB1, TTC38, BLTP1, SDF4, LMO4, TSEN34, PET100, KIAA0040, SLC39A11, IGFALS, VPS51, PPIH, HMGN2, NOP53, POLR2F, ITPK1, SLC25A11, SLC25A25, NDUFB11, HMGA1, ECH1, LAMTOR1, BRI3BP, IFITM2, ACTG1, SFPQ, GPAA1, GNA11, NARS1, ANKRD37, BIRC3, EZR, AHNAK, PYCR1, DENND11, NFIB, SYBU, EDEM3, PPHLN1, HSP90AB1, UBE2K, HLA-E, VDAC2, TUBB, MLPH, TWF1, AKR1B1, ARID1B, TRIM14, BCL2L14, DCAF6, KLF6, CTNNAL1, ZFP36, GALNT3, SEMA4G, APLP2, SLC4A4, NRIP1, GPT, RNF145, SLC7A8, LMO7, RBM5, PON2, NHS, TALDO1, CGN, MYO1A, GSTM3, TMEM171, IFI6, BIRC6, MTIF2, CHCHD5, CLINT1, EPS8L1, COL27A1, ADH5, CCL28, ME1, TGIF1, GPT2, MYDGF, QSER1, PHACTR2, EPB41L1, COMMD3, MUC6, DAD1, IL1RN, CES2, CCNL2, LCN2, LMTK1, NBL1, ARL14, STK38L, ARGLU1, PRSS23, SLC39A5, TMEM14A, FKBP11, NMD3, MUC3A, TMEM238L, AKR1C2, YPEL5, LGMN, NUPR1, DHDDS, KLF4, HECTD1, ERGIC1, GAS6, IRX3, SLC37A1, UQCC2, CCDC124, IRF1, PARK7, PDPK1, CYP2C18, EIF2AK3, EPCAM, RAN, EEF1D, RAB3IP, FBLIM1, ASRGL1, RDX, HMGCS1, GPRC5B, MUC13, IL32, PYM1, AK4, RPL11, ACOT7, EPAS1, TIPARP, MT-ND2, SCAND1, FOSL1, MAVS, KIAA2013, PDIA5, TMSB10, C2CD4B, BAG1, AKR1B10, EEIG2, ZCRB1, KIAA0232, ABAT, AP1G1, BTF3, RASD1, CAPNS1, NUS1, UGT2B15, ZNFX1, ESRRA, TPR, LAMB3, MRPS16, KIF16B, TAX1BP1, FAAP20, LXN, EIF4A1, SMIM14, GBA2, GALNT10, DECR1, UGDH, UBXN1, KCNQ1, MYH14, PLLP, SMIM22, PTGER2, PNN, ALDH2, EIF2AK2, TMED2, FUT1, ZNF217, XPNPEP1, SLC25A3, CHP1, RNASE4, IL1R2, B3GALT5, ST6GALNAC4, CLDN1, SLC12A2, LACTB2, RBCK1, SEC61G, TNFAIP8, LIPF, NDUFB4, GSKIP, MBP, RPS10, TCEAL4, ANKRD29, HSD11B2, ADD3, EEF2, PLD1, PCSK7, ELF3, PTPRF, KMT2E, TMPRSS4, RASSF7, WDR72, RRM1, VKORC1, BRI3, ABRACL, CCDC68, PPP1R12B, LRPAP1, RAB11FIP1, PKN1, ITPR2, EIF2S2, STMN1, CCDC167, TMEM63A, VTI1B, HMOX2, VPS29, RASSF6, TLE1, NRARP, TIMP1, SVIP, RPL24, CD59, PPDPF, DGUOK, CSNK1D, FBRS, MINK1, RSRP1, CHD7, SRA1, NDUFA3, PAXBP1, REPIN1, VSIG1, SOX21, SERPINB6, RPL7A, PDIA6, TNIP1, TXNDC5, PTPN12, ELF1, TMEM184A, NAP1L1, ARL4A, RPS18, MAP2K2, CHMP2B, IFT25, TOMM5, TMEM120B, PPP2R5C, NPNT, IER3, HDAC3, JMJD1C, SPPL2A, IQGAP2, FAM162A, NFIX, COXFA4L3, PLBD1, THG1L, SPATA6, GANAB, POLD2, CIB1, QSOX1, GSDMB, OLA1, SIPA1L1, ALDH6A1, ELOVL6, RCAN3, ROMO1, C1GALT1, ZG16B, RALGDS, ITGAV, GNG12, EMP1, HLA-DRA, SMC4, LMTK2, MYH9, WNK4, ZFPM1, UAP1, PLK3, PRKCD, UBC, RARRES2, TUBA1C, ANAPC11, RHOF, PHIP, ATP2B1, PRDM16, SEC61A1, SGSM3, MESD, PNISR, RBM39, RABGAP1L, OSBPL7, IFI35, PDZD8, EEIG1, RNF149, OLFM4, SLC25A5, CENPW, CHD1, DCDC2, KALRN, MSRB2, MIA3, REG1A, GTF3A, FCGRT, PRPS2, FNDC3B, GNPNAT1, CPNE1, KDELR2, GNPTAB, TIA1, MSLN, SETD2, TES, KDM6B, FAM3B, PGD, EXT1, FABP2, FBXO34, MAP3K13, AAMDC, POU2AF1, PPP1R7, SQSTM1, METRNL, HES6, MYOF, NDUFS5, MFF, THOC2, BAX, EPN3, MLF2, PALLD, MARCKSL1, CALU, FAM177A1, TRAPPC2L, AMD1, CFTR, LRG1, FUT9, PIGP, MTMR11, COMTD1, ERP29, PLCB3, PIK3C2A, HNMT, MACO1, EI24, ARPC2, H4C3, PATJ, SPATS2L, KMT5A, KCNE2, NUCB2, RHPN2, DGAT1, COL17A1, CBR1, ETS2, HMGCS2, ADCK5, FTH1, TRIP6, PROM1, NUDC, EEF1B2, SPSB3, MYO5C, BPTF, ANXA4, BTN3A2, GOLIM4, FBP2, CD164, SRI, RPL26, RAMP1, UBA52, EFNB1, CTNNB1, FA2H, TSKU, UBE2H, H1-0, HNF4G, MTHFS, PELI2, ANKRD9, LARP7, METAP2, RPS9, ATP2C2, ETHE1, ITPRIPL2, NUDT2, CGREF1, HEPH, RNPEP, SRP19, PIGR, RPS29, CCL15, FUT3, CCPG1, MT1H, CSTA, NRBF2, SEC61B, LPCAT3, TRIOBP, NUP50, SLC9A2, SPTAN1, TRPM4, RPA3, MDK, CLN3, SDHB, ADAM15, DECR2, PPP1R2, ALDH1A1, KHDC4, TIMM17A, PSMB6, TMEM97, PRR7, PANK3, ARRB2, CILK1, DPP4, CAPN2, AXDND1, MUC20, USP48, MTREX, S100A14, PDLIM2, CMPK1, COX6A1, DHRS4L2, BLNK, TSC22D4, PAPSS1, ASS1, MRPL20, RNPEPL1, SH2D4A, TGOLN2, DGKZ, SERPINB5, EIF6, FBXL6, ID3, NOSTRIN, CDH1, ABHD5, SOX4, ANK3, ITGB8, SAP30BP, NDUFV3, KAZALD1, RTF2, TMBIM6, SEC62, HINT1, MYRF, RNF10, INTS6, RRBP1, LIFR, GSDMD, MXI1, CD63, KRT7, NPDC1, HEBP2, KRTCAP2, DSP, TRIM15, SACK1E, AK1, MCM4, APC, NHSL1, S100P, SDC4, SLC3A2, PTER, GDI2, TMEM263, KDM5A, RHOA, YBX1, PAG1, TBX3, MFHAS1, MAP1LC3B, GPD1L, TSPAN1, PNRC2, DNAJB1, ABHD11, ADI1, ITGB1, TMEM134, SON, C5orf24, DMBT1, CXCL2, PPP1R1B, RPL37, AHCYL2, TMED10, CCDC14, B4GALT1, TSPAN15, PGAP1, CAPN9, CDKN1A, C3orf52, DDX39A, OAF, PABPC1, COX5B, DDT, FMO5, COA3, KIF1B, HSD17B11, STAP2, KLF2, MXD1, CHID1, STX12, ITGB3BP, MATN2, ANXA1, RND3, APEX1, ATP10B, YY1, CTSD, CLDN7, BCAR1, HACD3, PBLD, CYP2S1, FDPS, PLAAT3, FAM177B, PTGR1, EMB, ITGA6, GNB1, GBP2, NFKB2, H2AZ1, GLS, MYO1B, TNFSF10, CMTM4, SIPA1L2, POLR2L, CENPX, TMBIM4, KLK11, HERPUD1, LUZP1, SLC4A7, RPS5, DYNC2I1, CREB3L4, SYF2, RHOBTB3, CCDC88C, ARPC5L, FRYL, USP8, SLC30A1, CCNL1, SNORC, RPL19, NR2C1, CIAO2B, CEP57, HNRNPA3, PPARA, PLEKHG6, VSIG2, NR2F2, SPINK1, MSMB, PGLS, SOX2, TM4SF5, NUFIP2, SLC25A37, COXFA4, ARHGEF28, VPS36, C16orf89, RND1, ANXA10, TMC6, PREP, ARFIP1, UQCC5, PRXL2A, VIL1, PRDX5, CDK6, RAB27B, NFIA, NAA38, FUT8, CCND2, GAPDH, RCAN1, DUSP8, PARP14, PLCXD1, PAPSS2, DNPEP, SSR1, PARP9, ATP1B3, PET117, NOL4L, TMEM45B, ANKS4B, CAPN5, MAST2, SATB1, SLC45A4, CASK, PSCA, PSMC2, SLC20A1, QTRT1, PPP1R16A, SMIM24, ORAI1, EIF3E, PPP2R1A, LDLR, PRTFDC1, PRKAR1A, APOL1, KIF13A, TNFAIP3, EDN1, H2AC6, PSMB10, GK5, CDKN1C, TFF2, EIF4A3, SH3PXD2A, TMEM123, KLF5, FRMD8, NFE2L2, UGCG, EIF3K, SLC6A20, B2M, CXCL3, LYZ, G3BP1, ANKRD22, PTPRZ1, PDCD4, ATOSA, KMT2C, NUDT16, CD302, PHB2, CBLC, SDR16C5, ZDHHC7, KHDRBS1, RPS17, SEC23IP, MYO1D, ITGB4, NDUFB6, ATP5MF, ITM2C, PGAP4, KLF3, FAM3D, ASCC2, HLA-F, DDX60, GTPBP1, TMEM80, MCM3, NCLN, MT-ND3, IRAK3, ETNK1, RPAIN, RPS3, TANK, FERMT1, CD74, MBNL1, LSM3, ATOX1, MTCH1, MAP9, TAX1BP3, ADH6, PPFIA1, ADIRF, DIP2B, CHMP5, CXCL8, LAMC2, CDK5RAP2, RPS26, SI, LRMDA, PLEKHA5, DBI, SLC25A29, MEF2D, TGFBR2, ASCC3, HOXB3, KCNK1, PSME2, FAM13A, ATP5MC2, CEACAM6, SH3GLB1, MEP1A, PYGB, RPS19, OAZ1, FUOM, FUNDC1, CHD6, SMC5, CBX5, RPL7, CA9, G3BP2, RFLNA, TPD52, RAP1B, BACE2, NFIC, LPIN2, OSTC, AOC1, SUCLG2, UBE2V1, GATA6, RANGAP1, SURF6, RPL12, TXNIP, CTSS, TNFRSF11A, DGKA, PSMB9, ARPC1A, PELI1, TCIM, ACAT1, CALR, DESI1, TFRC, ACTR3, SNX6, NDRG2, RETREG1, OGA, LPIN1, BZW2, ONECUT3, HSD17B4, FAM120A, BAD, CTBP2, CLRN3, PIK3R3, R3HDM4, TOB1, CADPS2, KRT20, ZBTB20, PILRB, IGFBP4, C6orf141, FAT1, MEST, TMED7, SDCBP2, H1-10, EFNA1, ERBIN, AOPEP, PMVK, CYP3A5, IFITM3, TNRC18, GDA, APP, HADHA, PGP, HNRNPA1, PLAC8, ATRX, HSPBP1, TENT5C, NCKAP1, SDCBP, XBP1, VASP, DDC, TOB2, ADAM28, MUC4, ZYX, EEF1E1, CCT3, EFCAB14, ECE1, LYN, PARD6B, EIF5B, MBNL2, MAP7D1, CDK10, VDAC1, HDLBP, DEDD2, RPS2, UBA6, TMA7, SYTL2, TSPAN13, SLC38A1, POLG, GOLGA8A, MLXIP, RNPC3, LPGAT1, TRIR, MUC5B, ZZEF1, CASP4, PLEKHH3, GGCT, DCXR, GOLGA4, RASGEF1B, ABR, WSB1, ENAH, PLEKHH1, SSR4, SPTLC2, ATP5F1D, PTP4A2, ATP5MK, RNH1, LBR, EIF5, TSPAN3, GJB1, ID1, PKDCC, STAM, TRAF4, KLHL24, AFDN, ARL3, OTUD1, PLOD2, TINAGL1, UQCR10, EEF1G, BEX3, DST, ARHGAP32, ZNF511, VEZT, HLA-DRB5, PPARG, JCHAIN, UNC13B, IER5, VEGFB, SELENOP, AP1S1, BMP7, DTX2, RIOK3, EPHB2, TMED3, AGR3, CLCN3, FOS, CTNNBL1, CREM, PLXNA3, SLC29A1, INO80C, MUC12, RALBP1, FUS, AKAP9, TMX4, MACF1, EPS8L3, RPL23, ATOSB, HOXB2, ARPC1B, ATP5PO, BAIAP2, TLCD3A, BCL10, ZNF608, PGC, SRPRA, GALNT12, GCC2, IFT54, SRGAP1, TMEM106C, RPL28, NET1, CAPS, COX17, ARHGEF5, ODF2L, SPCS2, FCHO2, H2AJ, PDIA3, MED24, GALNT4, TMEM87B, SULT1B1, IST1, AAMP, CTSE, MACC1, SAFB2, VPS13A, CYSTM1, TFPI, ECHS1, FAM241A, CYTH2, SEMA4B, SIRAL2, BNIP3L, RUNX1, PKP2, GRK2, HLA-A, RANBP1, HSPA5, GNAS, PEBP1, CSNK1E, HK1, MCL1, CHMP4A, IRF7, LSM7, LZIC, TCEAL8, RGS5, SNRNP25, S100A16, PPP1CA, MT2A, SULT1C2, GPRIN3, BCL9L, SNX2, NIPSNAP2, CXCL16, PREB, ARSL, SSR3, PRSS8, BSG, RBM6, SDF2L1, MLEC, RHOV, HERC4, GSTO1, GULP1, PCM1, EIF4A2, PDZK1IP1, ECI2, SMDT1, RPP25L, TBL1XR1, IYD, ARID4A, SERPINB1, MT1X, PTTG1, BOD1L1, EHBP1L1, ACSS2, FGFBP1, RPS7, CD2AP, SDHA, CCNI, MAT2A, CDC42SE1, RHOB, ORM1, SUCLG1, UQCRC1, H2AC25, INAVA, S100A4, TRIP10, PITX1, ISG15, BCL11B, RAB27A, RAC1, PTBP1, TET2, ALAS1, ECT2, TBC1D1, BBC3, B3GNT7, TGS1, CCNB1IP1, JUNB, H2AX, TDP2, TPCN1, ATP5ME, B4GALNT3, GLG1, DIAPH1, TAP1, CTSB, TSPAN5, TCF12, GNAI2, DSG2, LGALS4, C1orf122, RPL34, GPRC5A, ZNF518A, CEP95, RPL35, CTTNBP2NL, GCNT1, NR4A2, SLIRP, MAN1A1, GALNT6, CTSA, RAD51C, SLC22A23, KRT18, CHMP2A, FER1L6, BFAR, RBMX, GPR35, MPC2, HEXIM1, PDCD6, HMG20B, PABPN1, MX1, DAG1, VAPA, HABP2, SIAE, MRPL33, SLC1A1, PMEPA1, SCD, GALM, DNAJA2, MRPL21, SEC11C, DDAH2, INTS8, DDX52, LYPD6B, S100A6, RNASEH2C, LMNA, MNT, GNAQ, FUT4, RPS4Y1, RESF1, LSR, STAT3, TTLL12, GALE, SEPTIN7, RNF43, GSS, LENG8, SINHCAF, ARID4B, TMEM131, NDUFB3, MANF, EPSTI1, SP110, ARSA, NDFIP1, LRATD1, TFDP1, NHERF2, NPAS2, CLDN15, MECOM, GBP3, SMURF2, CASP1, MAP1LC3A, EPHX2, CDC5L, KDM5B, ABCD3, GTF2F1, EVPL, F12, CD44, RPS28, CDH17, MT-ND4L, GADD45G, FTL, FOXP4, SYPL1, HKDC1, EGR1, ACTN4, SAT1, CST3, ISG20, PKP3, AGMAT, MAP4K3, ASL, RPS15A, LIME1, RPL31, CANT1, TMEM109, ZNF655, TMEM170A, DHRS11, ALG5, ABCD4, STAT2, PHGDH, CLIC4, ZFAND6, ID4, MYC, TOP1, HOXA13, ARRDC4, UQCRH, MARCKS, RPS16, SYTL1, KRT19, HSPH1, IL33, EYA2, PNPLA2, TXNDC12, TUFT1, SIDT2, GLIS3, DNAJB6, NUCKS1, MIDEAS, OSBPL2, HLA-C, CAMK2N1, NT5C3A, CDK2AP2, HSPA8, EIF4H, METTL9, PLEC, ALKBH7, SSBP3, COX11, NAA50, LAMP2, HMGN3, PDLIM5, CCDC50, EIF3D, SLC16A3, GNG5, CARHSP1, TRAP1, SPAG16, MYO15B, MOB3B, SH3BGRL2, KLF13, TRIM38, B4GALT5, ERRFI1, FOXA2, DENND3, FBXO32, KNOP1, PRDX6, CA2, RSL1D1, MAL2, SLPI, PLEKHS1, NEDD9, GRINA, PHF23, FOSB, NME1, CREBRF, JUP, PHPT1, FUT6, PRELID3B, LTF, RABAC1, TMEM160, CDC42EP1, KMT2A, ITPKC, IER3IP1, COPS9, TNFRSF12A, NDUFC2, DDIT4, TP53I3, ANKHD1, MT-ATP6, HMGB1, AADAC, PRSS3, UBN2, MYCBP2, KRT8, FXYD3, ATF3, HSD17B2, SRSF10, BAZ2A, TMEM167A, MUC5AC, SKP1, DPM2, ANXA13, TOMM20, HIF1A, FKBP1A, TMEM38A, ZBTB43, IGBP1, ABHD2, RAB11A, TPMT, SRRM2, KCNK6, ACSF2, PPARD, MYL12B, CYBA, TRIM24, TACSTD2, DNAJC10, LAMB1, SEPHS2, RPL18, BTF3L4, ENTREP1, CDHR5, LSM5, CDX2, SERBP1, TSC22D3, CYB561, TNPO1, HSPD1, SGTA, SH3BGRL3, CEACAM1, BICDL2, NDUFS7, RASEF, PTMS, RAB13, KDM3A, SGPP2, MSRB1, FLRT3, PLEKHM1, MT-CO1, PTS, KIF5B, INPP1, CXCL17, TM4SF20, CEP85L, SSPN, GSN, GSTP1, ACLY, RBX1, PRPF38B, FAHD2B, TC2N, ARID5B, CNKSR3, GALK1, IFI27, ENTPD6, DUT, IGFBP2, ENC1, SCAF11, RNF213, GUSB, NPM1, SULT1A1, SAT2, SLC3A1, DNMT1, ZNF703, PRKACB, TMPRSS2, SLC44A4, F11R, LGALS3, EIF4G2, ZMIZ1, TRIM2, MED15, RNASE1, DUSP6, BCAT2, IFRD1, CXCL1, IER5L, PER3, PSMD7, ATP5MC1, EXPH5, TK1, ATP6V0A1, NR2F6, FHIT, UQCRC2, RPS6KA4, TJP3, MED29, THEM4, SLC40A1, MMEL1, MT-ND4, PIK3C2G, CORO2A, RPP21, CTSC, SLC35A3, TP53I11, RPS27L, CTSV, EFNA2, ACOX1, SH3YL1, CEACAM5, KIF13B, RPLP0, YTHDC1, GUK1, CAT, ABLIM1, CYB5A, PDIA2, PPP1R14D, ATP6V1G1, FHIP1B, SLTM, AQP5, GOLM1, RSRC2, SDHD, ACTR2, COPE, PLSCR1, MT1M, PRDX1, MCRIP2, GLUL, MAOA, IMPDH1, CDKN1B, ITSN2, WEE1, ACSL5, JAK1, MFSD2A, HLA-DRB1, SBDS, GALNT7, RPL37A, FAM234A, ANO1, CENPV, PDLIM1, TM9SF3, TSPAN14, RAB5B, BMAL2, GCLC, EFNA4, AKAP1, IDH2, XPO1, RELL1, RBM33, SIL1, CFL1, POLR2I, UBR2, CLDN18, CKS1B, SHTN1, BST2, SH3BP1, CLDN3, DHRS4, RAB6A, SOD2, TTC19, SCO2, CITED4, BTNL8, REL, PTPRN2, YARS1, ANAPC16, BCAS1, ODC1, ATP6V0D1, PPIF, ECI1, KPNB1, FMN1, COBLL1, KDM2A, EPS8, SMARCA1, ACBD5, SHH, SLBP, NOA1, PPA1, NR4A1, PAWR, MIB2, LRBA, KIF12, IMP3, ZFAND2A, ACE, FAM135A, ABHD14B, UBL3, PTEN, XAF1, CLSTN1, JTB, MRPL27, SLC38A2, DGKD, TSC22D1, HYCC2, FABP5, MYO1E, GSTA4, FXYD5, KANSL1, FCGBP, RPL4, MCM7, MAGI1, EMD, NTN4, MAGED1, MAFF, MZT2B, KIZ, PHF14, ATP5IF1, GCNT3, CAPN8, COX6C, TIMM10, RCN1, FMOD, MEPCE, SPAG9, TARS1, AMN, SFTA2, P4HA1, BTG3, VDR, UBAP2, CDKN2A, RETSAT, POLR1D, LIMA1, ZDHHC20, DNAJC15, IMPA2, EEF1A1, CHD9, NDUFA2, ARL6IP4, NAMPT, YPEL2, RNF19B, ASPH, GBP1, ADGRE5, SERTAD3, LAMTOR5, ANKRD40CL, MTFP1, TACC1, NFKBIA, CAST, NHERF1, GSR, ARHGEF10L, PCLAF, RPL27, AHCY, RNF39, NDUFA12, HES4, DEPP1, PERP, EMP2, SLC26A6, CDC42EP5, SLC2A4RG, CRIP2, ATP5F1C, TRNP1, TCEA3, DYNC2I2, DLGAP4, CRIP1, PITPNM1, SLC33A1, SNRPG, GDF15, ANKRD36C, PAXX, UPP1, MSI2, RRAD, NDUFB1, RAPGEFL1, OAS1, SPCS3, SLC67A1, SNRK, PAQR8, PRKCA, GPR108, RPS24, STK39, PTRHD1, ERO1A, HLA-B, HMGB2, SOD3, YWHAE, TRIM54, HAX1, GPX2, LEFTY1, PLGRKT, PLEKHG3, ATP1B1, SLX9, CRELD2, EID1, ADAM9, ATP1A1, IER2, CD320, ST6GAL1, CALCOCO2, NDFIP2, PLP2, ADIPOR2, RBMS1, TMT1A, FAM76B, LAD1, SERPINA1, BTG2, GRB2, BLVRB, FUCA2, CASZ1, TMSB4X, TYMP, SEC23B, SLC39A7, CEBPD, XRN1, TMEM205, SAMD5, STAU1, PPP1CC, INSR, TNIK, MTHFD2, SLC9A1, STAT1, ATXN7L3B, H1-4, JOSD1, COX5A, HLA-DMA, CCDC25, DACH1, MALL, IVNS1ABP, SPTBN1, TFAP2A, MVP, PLIN2, TMEM176A, NMRAL1, USP53, MUC17, CALML4, MT-CO3, SEL1L3, ARHGAP24, LEPROT, SP140L, NXF1, DUSP1, STIM2, NAE1, MCU, SLC5A1, TFF3, JDP2, P4HB, STARD10, CDX1, MYO7B, RNASET2, PFDN1, NKTR, S100A10, SELENOM, ACOT9, GPA33, EBPL, DMKN, TCEAL9, IP6K2, KDM7A, C1QBP, KLHL23, NDUFS8, HIBADH, MAGI3, AGPAT2, RPS12, SIVA1, YWHAH, ADRA2A, NDEL1, IAH1, TTC14, DOCK7, SLC26A9, ERBB3, NAPRT, HOXA10, PSEN1, NUDT9, SPDEF, SCGB2A1, RPL21, ACADS, TSPAN8, PSMC3, MT1A, IL2RG, GPRC5C, PHLDA2, PNRC1, CACYBP, RAB1B, NFKBIZ, MAP7, HOXB7, ERLN, CDC42EP2, LRRFIP2, ALDH3A1, HOMER2, CCNG2, ARHGEF35, TESC, NACA, CREB3L1, ALDH3A2, PLXNB1, GATM, HM13, ADAP1, IBTK, ARLN, OTC, SLC9D1, HIPK2, NDUFAF4, MAPK13, ARHGAP26, DDIT3, NFE2L1, ARFGEF3, PFKFB2, LMAN1, EIF3H, YJU2B, AKR7A3, AGR2, SRSF7, CDKN2B, TUBA1B, F3, GADD45B, SMCO4, HLA-DPA1, LCOR, ETV6, ASH1L, RNF114, CD68, ZFP36L2, RPL41, ING1, DKC1, CKAP4, USH1C, ZFP36L1, NUDT22, RACK1, FAM120AOS, CNNM4, ATP6V0A2, PPFIBP1, MID1IP1, CLIC3, RPS6KB2, CD9, PLS1, GUCY2C, ENY2, USP7, BOLA2, BAZ2B, ALDOB, VIM, TNRC6B, UBXN4, WASL, LPP, SLC25A6, PSD3, SLC25A4, TMC4, REG4, GOLGB1, MDH1, LY6E, RTKN, RPS15, SRM, MGST2, PPIA, ZNF121, ABHD14A, CLU, PSMA3, SHD, ZNF91, ANP32A, CEBPB, SLC35D2, COX16, RPL13A, DHCR24, CFDP1, NKX6-2, ROCK2, SRD5A3, MEIS2, PLAUR, BIK, SSH2, DNAJC3, LY75, FGFR4, PSMB8, MICU1, BPNT1, CNIH1, TKT, LRRC59, HYOU1, CARMIL1, ARHGAP27, CCSER2, RBM4, SOD1, TNFRSF10B, CRYBG1, STX3, BNIP5, IL6ST, PRAP1, VKORC1L1, SLC6A8, SPINK5, PRKCI, VIPR1, SSR2, MUC1, MYB, ORM2, ACY1, GFER, SH3KBP1, H3-3B, C1orf21, TMEM258, ARL1, IMPDH2, CPS1, CASP10, MT-CYB, ALCAM, SP100, ADM, NUDT14, NUCB1, DNAJB9, SLC2A10, PPP1R15A, FBXW11, SNRPE, JUN, VPS35, PDIA4, RPS27, SOWAHC, MAP3K5, MUCL3, HPGD, TMEM54, ACSL3, IARS1, PRR15L, SPIRE2, TNFRSF14, SULF2, PCBP1, FAR1, LRATD2, DSTN, BHLHE41, FHL2, SLMAP, DTYMK, ITM2B, AQP3, MKRN1, CHLSN, LDHB, RUFY3, PCK1, CHTOP, MGST1, PTPN2, SLC16A1, CRYL1, PRDX4, NGRN, RPL29, ATP2A3, TCF25, PPIB, CFI, ONECUT2, RPL38, PCMTD1, CHST5, SERP1, DBNDD2, CDC42BPA, CARD10, NUMA1, GRN, TAGLN2, XYLT2, TFG, COX6B1, CHMP1B, PLCE1, AP2S1, GP2, GSTK1, ARHGEF38, ISCU, CDHR2, FAM107B, PNKD, PRRC2C, PRMT1, WLS, ACAA1, DYNLT3, TTC3, RPL5, WNK2, RPN1, EML4, ACAT2, TLCD2, MGLL, MT-CO2, MDM2, FOXQ1, RPN2, IL18, PEPD, SPHK2, CTSH, TMED9, ST14, PACSIN3, A1CF, HBEGF, SMARCE1, SMG1, KDELR3, MRPL52, MGST3, GSTA1, PYCARD, PKIB, KIF22, TMEM176B, SMURF1, DNAJC22, CRIM1, EPPK1, DGKH, NT5E, TPM1, KRT10, SH3RF1, MGAT4B, CASP8, OVOL1, MGAT4A, CYB5R1, HNF4A, CKS2, MMP24OS, MRPS26, SFN, MARVELD3, PXMP2, ANPEP, CD55, CLPTM1L, RPL10A, FARP2, POLD4, CKB, PRELID1, SLC44A2, HOOK2, KLF9, RSPH1, YOD1, CDS1, STEAP1, TFF1, BLOC1S1, BTG1, RPS25, IFI27L2, TSPO, LIPH, SMARCA5, OAT, HES1, PTPRK, CAMK2D, HSPA1B, MXD4, SLC2A1, B3GNT5
